Paper: PMC5660079
Gene lists read by software from the paper's tables and supplementary files (Rummagene). Names were converted to human gene symbols, whatever the organism studied; row order is not kept.

Column: 41467_2017_802_MOESM3_ESM.xlsx-Sheet1-MARCH1
Caption: performing a gene PubMed search with the phrase “type 2 diabetes”. This search yielded **1**  Supplementary Data 1
Genes (1528): ABCA1, ABCA4, ABCB1, ABCC5, ABCC8, ABCG1, ABCG8, ABO, ACACA, ACACB, ACAD10, ACAT1, ACE, ACE2, ACHE, ACLY, ACP1, ACP7, ACSL1, ACTN4, ADA, ADAD1, ADAM10, ADAM17, ADAM30, ADAMTS13, ADAMTS3, ADAMTS5, ADAMTS9, ADAR, ADCY3, ADCY5, ADH1B, ADH1C, ADIPOQ, ADIPOR1, ADIPOR2, ADM, ADORA2A, ADORA2B, ADPGK, ADRA2A, ADRA2B, ADRB2, ADRB3, AFF3, AGBL1, AGER, AGMO, AGPAT2, AGR2, AGR3, AGRP, AGT, AGTR1, AGXT2, AHI1, AHSG, AIF1, AIMP1, AKR1B1, AKR1B10, AKT1, AKT2, ALAD, ALB, ALCAM, ALDH1A1, ALDH1L1, ALDH2, ALDH6A1, ALDH7A1, ALMS1, ALOX15, ALOX5, ALOX5AP, ALPK1, ALPL, AMPD1, AMY1A, AMY2A, ANG, ANGPT1, ANGPT2, ANGPTL2, ANGPTL4, ANGPTL6, ANGPTL8, ANK1, ANKH, ANKRD23, ANXA1, ANXA2, AOC3, AP3S1, AP3S2, APEX1, APLN, APLNR, APOA1, APOA2, APOA4, APOA5, APOB, APOC1, APOC3, APOD, APOE, APOL1, APOM, APP, APPL1, AQP2, AQP7, AR, ARAP1, ARF5, ARG1, ARHGAP18, ARHGAP4, ARHGEF11, ARHGEF12, ARHGEF7, ARID5B, ARL15, ARNT, ARPIN-AP3S2, ASCL2, ASIP, ATF2, ATF4, ATF6, ATM, ATP1A2, ATP2A2, ATP2A3, ATP4A, ATP5F1B, ATP5MK, ATP5PO, ATP6V0A2, ATP6V1H, ATRN, AVP, AVPR1A, AVPR2, B2M, BACE1, BACH2, BARX2, BBS10, BCHE, BCL11A, BCL2L11, BCR, BCS1L, BDKRB2, BDNF, BGLAP, BHMT, BHMT2, BLK, BLM, BLTP1, BMAL1, BMP1, BMP2, BMP4, BMP6, BMP7, BNC2, BRAP, BSCL2, BTC, BTN2A1, BTNL2, C11orf65, C1QTNF1, C1QTNF3, C1QTNF6, C1QTNF9, C2CD4A, C2CD4B, C3, C4A, C4B, C5AR2, C6orf120, CA1, CACNA1D, CACNA1E, CALCA, CALCRL, CALD1, CALM2, CAMK1D, CAMK2G, CAPN1, CAPN10, CAPN13, CAPN2, CAPSL, CASP1, CASP8, CASQ1, CASR, CAT, CAV2, CBLB, CBR3, CCL2, CCL3, CCL5, CCN2, CCN4, CCND2, CCNL1, CCNQ, CCR2, CCR5, CD14, CD163, CD1D, CD226, CD24, CD274, CD28, CD2AP, CD34, CD36, CD38, CD3E, CD4, CD40, CD40LG, CD44, CD48, CD59, CD69, CD74, CD86, CDC123, CDCA7, CDH13, CDK11A, CDK2, CDK4, CDKAL1, CDKN1A, CDKN1C, CDKN2A, CDKN2B, CEACAM8, CEBPA, CEBPB, CEL, CELA3B, CENPO, CENPW, CETN3, CETP, CFH, CFI, CFP, CFTR, CHEK2, CHFR, CHGA, CHI3L1, CHN2, CHRM3, CIDEA, CIDEC, CIITA, CISD1, CISD2, CLCNKA, CLDN1, CLDN4, CLEC16A, CLOCK, CLPS, CLRN1, CLSTN2, CLTCL1, CLTRN, CLU, CMA1, CMIP, CMKLR1, CNBP, CNDP1, CNDP2, CNR1, COBL, COL18A1, COL1A1, COLEC10, COQ5, COX10, COX15, COX18, COX7B2, CP, CPA6, CPB2, CPE, CPS1, CPSF2, CPT1A, CPVL, CR2, CREM, CRHR2, CRP, CRTC2, CRY2, CRYAB, CSF2, CSF3, CST3, CTCFL, CTF1, CTH, CTLA4, CTNNB1, CTRC, CTSB, CTSH, CTSV, CUBN, CX3CL1, CX3CR1, CXCL1, CXCL10, CXCL12, CXCL16, CXCL5, CXCL8, CXCL9, CXCR1, CXCR3, CXCR4, CYB5B, CYB5R4, CYBA, CYBB, CYCS, CYP11B2, CYP17A1, CYP1A1, CYP24A1, CYP27B1, CYP2A6, CYP2C19, CYP2C9, CYP2D6, CYP2E1, CYP2J2, CYP2R1, CYP3A4, CYP3A5, CYP7B1, DACH1, DAPK1, DBI, DCAF17, DCD, DCDC2C, DDAH1, DDAH2, DDIT3, DDOST, DDX39B, DEAF1, DEFA1, DEFA3, DEXI, DGAT1, DGAT2, DGKB, DGUOK, DHCR7, DHX35, DICER1, DIO2, DIO3, DKK1, DLG4, DLK1, DLL1, DMGDH, DNAH10, DNAH2, DNAJC27, DNAJC3, DNASE1, DNER, DNMT3A, DOK5, DPP4, DPP9, DRD2, DROSHA, DUSP12, DUSP9, DYNLT2, E2F1, ECE1, EDN1, EDNRA, EDNRB, EEA1, EFR3B, EGF, EGFR, EIF2AK2, EIF2AK3, EIF4A2, ELANE, ELMO1, ELN, ELOVL6, EMX2, ENGASE, ENHO, ENO2, ENPP1, ENPP2, ENSA, ENTPD1, EP300, EPHA7, EPHX1, EPO, ERBB2, ERBB3, ERBB4, ERO1A, ESAM, ESR1, ESRRA, ESRRG, ETV1, EXOC4, EXOG, EXT2, EZR, F13B, F2, F3, F5, F8, FAAH, FABP1, FABP2, FABP3, FABP4, FABP5, FABP6, FADD, FADS1, FADS2, FADS3, FAF1, FAIM2, FAM120B, FAM241B, FAP, FAS, FASLG, FASN, FAT3, FBLN1, FBP1, FCGR2A, FCGR3A, FCN3, FCRL3, FDFT1, FDX1, FEN1, FFAR1, FFAR2, FFAR3, FFAR4, FGB, FGF1, FGF19, FGF2, FGF21, FGF23, FGG, FITM2, FLT1, FLT4, FN1, FN3K, FNDC5, FOSL2, FOXA2, FOXC2, FOXO1, FOXO3, FOXP3, FOXRED1, FRMD3, FST, FSTL3, FTH1, FTL, FTO, FUT2, FXN, G6PC1, G6PC2, G6PD, GAB3, GABRA4, GAD1, GAD2, GADD45A, GAL, GAL3ST1, GALNT14, GALNT2, GANC, GAP43, GAS2, GAS6, GATA4, GATA6, GC, GCA, GCC1, GCG, GCGR, GCH1, GCK, GCKR, GCLC, GCNT1, GDF15, GFER, GFPT1, GFPT2, GGT1, GH1, GHR, GHRL, GHSR, GIMAP5, GIP, GIPR, GJA4, GJD2, GLB1, GLCCI1, GLI2, GLIS3, GLO1, GLP1R, GLRA3, GLUL, GNAI2, GNAS, GNB1, GNB3, GNL3, GOT1, GOT2, GPAT4, GPATCH2, GPD1, GPD2, GPIHBP1, GPNMB, GPR119, GPRC5B, GPSM1, GPT, GPX1, GPX3, GPX4, GRB10, GRB14, GRK2, GRK5, GRN, GSC, GSDMB, GSK3B, GSTA1, GSTA4, GSTM1, GSTP1, GSTT1, GYS1, GZMB, H6PD, HADH, HAS2, HAVCR1, HAVCR2, HBA1, HCRT, HDAC3, HDAC9, HECTD4, HECW1, HERC2, HERPUD2, HES1, HEXB, HFE, HGF, HHEX, HIF1A, HINT1, HK1, HK2, HLA-A, HLA-B, HLA-C, HLA-DMA, HLA-DMB, HLA-DOA, HLA-DPA1, HLA-DPB1, HLA-DQA1, HLA-DQA2, HLA-DQB1, HLA-DRA, HLA-DRB1, HLA-DRB3, HLA-DRB4, HLA-E, HLA-G, HMG20A, HMGA1, HMGA2, HMGB1, HMGCR, HMOX1, HNF1A, HNF1B, HNF4A, HNRNPD, HP, HPDL, HPSE, HPSE2, HRH4, HS6ST3, HSD11B1, HSD11B2, HSD3B1, HSF1, HSP90AA1, HSPA1A, HSPA1B, HSPA4, HSPA5, HSPB1, HSPB2, HSPD1, HSPE1, HTR1A, HTR2A, HUNK, HYAL1, IAPP, ICA1, ICAM1, ICOS, IDE, IER3IP1, IFIH1, IFNA1, IFNB1, IFNG, IFNL3, IGF1, IGF1R, IGF2, IGF2BP1, IGF2BP2, IGF2BP3, IGF2R, IGFBP1, IGFBP2, IGFBP3, IGFBP5, IGFBP7, IKBKB, IKZF1, IKZF4, IL10, IL12A, IL12B, IL12RB2, IL13, IL15, IL17A, IL18, IL1A, IL1B, IL1R1, IL1RAP, IL1RN, IL2, IL20RA, IL21, IL21R, IL22, IL23A, IL23R, IL25, IL27, IL2RA, IL2RB, IL32, IL33R, IL4, IL4R, IL6, IL6R, IL6ST, IL7, IL7R, ILF3, IMPDH2, INHBA, INPPL1, INS, INS-IGF2, INSIG1, INSM2, INSR, INTS8, IP6K1, IRAK1, IRF5, IRF8, IRS1, IRS2, IRX3, IRX5, ISL1, ITCH, ITGA1, ITGA2, ITGA2B, ITGAL, ITGAM, ITGB1, ITGB2, ITGB3, ITGB6, ITLN1, ITPR3, JAG1, JAZF1, KCNA3, KCNIP1, KCNJ10, KCNJ11, KCNJ15, KCNJ5, KCNJ8, KCNK16, KCNK17, KCNMA1, KCNMB1, KCNQ1, KDR, KEAP1, KIF11, KIF17, KIF6, KIR2DL1, KIR2DL2, KIR2DL3, KIR2DS2, KIR3DL1, KIRREL1, KIRREL2, KL, KLF10, KLF11, KLF14, KLF15, KLF2, KLF4, KLF5, KLF7, KLHL1, KLHL2, KLHL22, KLHL29, KLK1, KLRC3, KLRD1, KRAS, KRT18, LAMA1, LARP6, LARS2, LBP, LCAT, LCK, LCN2, LEP, LEPR, LGALS1, LGALS13, LGALS3, LGALS9, LGMN, LGR5, LIN28A, LINGO2, LIPC, LIPE, LIPG, LIPH, LMNA, LMO7, LMX1A, LNPEP, LOC102724197, LPA, LPAR3, LPIN1, LPIN2, LPL, LPP, LRP1, LRP2, LRP2BP, LRP5, LRP6, LRRC7, LTA, LTBR, LTF, LY75, LYPLAL1, MADD, MAEA, MAF, MAFA, MAGEL2, MAGI1, MAN2A1, MAOA, MAP3K1, MAP3K14, MAP3K5, MAP4K5, MAPK1, MAPK14, MAPK3, MAPK7, MAPK8IP1, MAPT, MASP1, MASP2, MBL2, MBOAT4, MC3R, MC4R, MCAM, MCF2L2, MCL1, MCTP2, MED4, MEF2C, MEFV, MEN1, MEST, MFN2, MGLL, MGMT, MGP, MICA, MICB, MIF, MIOX, MKRN3, MLXIPL, MME, MMP1, MMP10, MMP12, MMP13, MMP14, MMP2, MMP3, MMP7, MMP8, MMP9, MNX1, MORC1, MPHOSPH9, MPO, MPP2, MRPS31, MSN, MSTN, MT-ATP6, MT-ATP8, MT-CO1, MT-CO2, MT-CO3, MT-CYB, MT-ND1, MT-ND2, MT-ND4, MT-ND4L, MT-ND5, MT-ND6, MT1F, MTHFD1, MTHFR, MTNR1A, MTNR1B, MTOR, MTSS1, MTTP, MUSK, MUTYH, MYD88, MYL2, MYO9B, NAA25, NAF1, NAMPT, NANOG, NAT2, NCF1, NCR1, NDN, NDUFA12, NDUFA2, NDUFA9, NDUFAF2, NDUFAF6, NDUFB6, NDUFS3, NDUFS4, NDUFS7, NDUFS8, NEIL1, NEUROD1, NEUROG3, NFAT5, NFATC2, NFATC4, NFE2L2, NFKB1, NFKBIA, NFKBIL1, NKX2-2, NKX6-1, NLRP1, NLRP3, NMU, NNAT, NOD1, NOD2, NOS1, NOS1AP, NOS2, NOS3, NOTCH2, NOTCH3, NOX1, NPHS1, NPHS2, NPPA, NPPB, NPPC, NPR2, NPY, NPY2R, NQO1, NR0B2, NR1H2, NR1H3, NR1I2, NR3C1, NR4A1, NR4A2, NR4A3, NR5A1, NRF1, NRG1, NRG3, NRG4, NRP1, NSA2, NTRK2, NUAK2, NUCB2, NUDT1, NXN, OAS1, OASL, OGA, OGG1, OLR1, OR12D3, ORMDL3, OSM, OXCT1, OXT, P2RX1, P2RX7, P2RY12, P2RY2, PALM2AKAP2, PAM, PAOX, PAPPA, PARL, PARP1, PARP11, PASK, PAX3, PAX4, PAX6, PBRM1, PBX1, PC, PCBD1, PCBD2, PCCA, PCDH18, PCK1, PCK2, PCLO, PCNT, PCNX2, PCSK1, PCSK2, PCSK9, PDCD1, PDE3A, PDE3B, PDK1, PDK2, PDK4, PDX1, PDZRN3, PEA15, PEMT, PEPD, PER3, PEX5L, PF4, PGC, PGF, PGM1, PHACTR2, PHB1, PHF10, PHGDH, PHLPP1, PHTF1, PIK3C2G, PIK3CA, PIK3CB, PIK3CD, PIK3CG, PIK3R1, PINK1, PITPNC1, PKLR, PKN2, PLA2G2A, PLA2G4A, PLA2G6, PLA2G7, PLAGL1, PLAT, PLEKHA1, PLG, PLIN1, PLIN2, PLIN5, PLS1, PLTP, PLXNA4, PNPLA3, POLG, POLI, POMC, PON1, PON2, POU2F1, POU5F1, POU5F1B, PPARA, PPARD, PPARG, PPARGC1A, PPARGC1B, PPIA, PPP1R12A, PPP1R3A, PPP1R3B, PPP2R2A, PPP2R2C, PPRC1, PPY, PRC1, PRDM5, PRDX4, PRDX6, PREX1, PRF1, PRKAA1, PRKAA2, PRKAB2, PRKAG2, PRKCB, PRKCD, PRKCQ, PRKCSH, PRKCZ, PRKD2, PRL, PRLR, PRM3, PROC, PROM1, PROX1, PRRC2A, PRSS1, PRSS16, PRSS2, PRTN3, PSD, PSD3, PSMA6, PSMB1, PSMB8, PSMD6, PSMD9, PTEN, PTF1A, PTGES2, PTGIS, PTGS1, PTGS2, PTH, PTH1R, PTHLH, PTPN1, PTPN2, PTPN22, PTPRC, PTPRD, PTPRF, PTPRM, PTPRN, PTPRN2, PTPRS, PTX3, PYGL, PYY, R3HDML, RAB11FIP2, RAB5B, RAC1, RAF1, RALGAPA2, RAN, RAPGEF1, RAPGEF5, RARRES2, RASGRP1, RB1, RBM38, RBM43, RBMS1, RBMS2, RBP4, RD3, RDX, REG1A, REG1B, REG3A, REN, RETN, RFX6, RGMA, RGN, RGS2, RGS7, RHD, RHOA, RHOU, RIGI, RIN3, RLN3, RND3, RNF10, RNF6, RNLS, ROCK2, RORC, RPH3A, RPS6KA6, RPS6KB1, RRAD, RREB1, RTL1, RUNX3, RXRA, RYR2, S100A12, S100A4, S100A8, S100A9, S100B, SAA1, SACS, SCARB1, SCD, SCG5, SDC1, SDHA, SDHAF4, SELE, SELENOP, SELENOS, SELL, SELP, SERP2, SERPINA1, SERPINA12, SERPINB2, SERPINE1, SERPINF1, SERPINF2, SETD7, SFRP5, SGCG, SGK1, SGSM2, SH2B3, SH2D4A, SH3BP4, SHBG, SHC1, SHH, SI, SIAE, SIRPG, SIRT1, SIRT3, SIRT6, SKAP2, SLAMF1, SLC10A2, SLC11A1, SLC12A3, SLC16A1, SLC16A11, SLC16A13, SLC16A4, SLC18A2, SLC19A2, SLC19A3, SLC22A1, SLC22A2, SLC22A23, SLC22A3, SLC22A4, SLC22A5, SLC23A2, SLC24A4, SLC25A36, SLC25A4, SLC26A9, SLC29A1, SLC29A3, SLC2A1, SLC2A10, SLC2A2, SLC2A3, SLC2A4, SLC2A9, SLC30A8, SLC39A10, SLC39A6, SLC3A2, SLC40A1, SLC44A3, SLC47A1, SLC4A4, SLC5A1, SLC5A2, SLC5A3, SLC6A12, SLC6A13, SLC6A2, SLC6A20, SLC6A4, SLC9C1, SMAD3, SMAD7, SNAP23, SND1, SNRPN, SNX29, SNX7, SOCS1, SOCS2, SOCS3, SOD1, SOD2, SORBS1, SORCS1, SORD, SOST, SOX13, SOX2, SOX4, SP3, SPAG16, SPARC, SPINK1, SPON2, SPP1, SPRY2, SRC, SREBF1, SRF, SRR, SSR1, ST6GAL1, STAC, STAT1, STAT3, STAT4, STAT5A, STEAP1B, STEAP4, STK11, STRA6, STX1A, STX4, STX8, STXBP3, SUCNR1, SULT4A1, SUMO4, SUOX, SUV39H1, SUV39H2, SVEP1, SVIP, SYK, SYN2, TAB2, TAC1, TAF5L, TAGAP, TALDO1, TAP1, TAP2, TBC1D4, TBP, TBX21, TBXA2R, TCERG1L, TCF19, TCF7, TCF7L2, TEK, TENM4, TERT, TET3, TF, TFAP2B, TFB1M, TFPI, TFPI2, TFR2, TGFB1, TGFBI, TGFBR1, TGFBR3, TGM2, TH, THADA, THBD, THRAP3, TIAM1, TIMM44, TIMP1, TIMP3, TJP1, TLE1, TLE3, TLE4, TLL1, TLR1, TLR2, TLR3, TLR4, TLR5, TLR6, TLR7, TLR9, TMEFF2, TMEM154, TMEM163, TMEM175, TMEM18, TMEM45B, TMPRSS6, TNF, TNFAIP3, TNFRSF11B, TNFRSF18, TNFRSF1A, TNFRSF1B, TNFRSF4, TNFRSF9, TNFSF10, TNFSF11, TNFSF12, TNFSF13B, TNFSF14, TNMD, TNNI3, TNNT2, TNP2, TNRC6A, TP53, TP53INP1, TP53INP2, TPI1, TPM1, TPO, TPSAB1, TRIB1, TRIB3, TRMT10A, TRPC1, TRPC6, TRPM2, TRPM5, TRPM6, TRPM7, TRPV1, TRPV4, TSC1, TSC2, TSC22D2, TSHZ1, TSPAN8, TTR, TWIST1, TXN, TXNIP, TYK2, UBASH3A, UBE2E2, UCHL1, UCP1, UCP2, UCP3, UGT1A1, UGT1A3, UGT1A4, UGT1A5, UGT1A6, UGT1A9, UGT2B15, UGT2B7, UMOD, USF1, USP36, UTS2, UTS2B, UTS2R, VASP, VCAM1, VDR, VEGFA, VIPR1, VNN1, VPS13C, VPS26A, VPS33B, VRK1, VTCN1, VTN, VWA2, VWF, WDR19, WDR27, WDR72, WFS1, WNT5A, WNT5B, WRN, WWOX, XBP1, XDH, YES1, ZBED3, ZEB1, ZFAND3, ZFAND6, ZFP36, ZFP36L1, ZFP57, ZMAT4, ZMIZ1, ZNF608, ZNF648, ZPLD1

Column: 41467_2017_802_MOESM6_ESM.xlsx-Sheet1-Gene
Caption: platform developed by the NIH Pharmacogenomics Research Network (PGRN) for the targeted capture of 8**4**  Supplementary Data 4
Genes (42): ABCA1, ABCB1, ABCG1, ACE, ADRB2, ALOX5, APOA1, ARID5B, BDNF, CYP2A6, CYP2C19, CYP2C9, CYP2D6, CYP2R1, CYP3A4, CYP3A5, DRD2, EGFR, ESR1, G6PD, GLCCI1, GRK5, HMGCR, HSD11B2, HTR1A, HTR2A, MAOA, NAT2, NPPB, NR3C1, NTRK2, PTGIS, PTGS1, RYR2, SLC22A1, SLC22A2, SLC22A3, SLC47A1, SLC6A4, UGT1A1, UGT1A4, VDR

Column: 41467_2017_802_MOESM5_ESM.xlsx-Sheet1-NPPB
Caption: overlap between the targeted PGRNseq platform and the PubMed T2D gene list (Supplementary Data **3**)  Supplementary Data 3
Genes (42): ABCA1, ABCB1, ABCG1, ACE, ADRB2, ALOX5, APOA1, ARID5B, BDNF, CYP2A6, CYP2C19, CYP2C9, CYP2D6, CYP2R1, CYP3A4, CYP3A5, DRD2, EGFR, ESR1, G6PD, GLCCI1, GRK5, HLA-B, HMGCR, HSD11B2, HTR1A, HTR2A, MAOA, NAT2, NR3C1, NTRK2, PTGIS, PTGS1, RYR2, SLC22A1, SLC22A2, SLC22A3, SLC47A1, SLC6A4, UGT1A1, UGT1A4, VDR
